Source: Rummagene, which extracts columns of genes from supplementary tables. Genes are given as human symbols even where the study used another organism, and not in the table's order.

Genes (12): SCGB1A1 SYP DLL3 DLL1 CCN2 HES1 GSDME JAG1 NOTCH2 JAG2 NOTCH1 DLL4
Column: sciadv.abg1850_sm.pdf-22-Unnamed_0

Paper: PMC10938532
